Paper: PMC6875397
Gene lists read by software from the paper's tables and supplementary files (Rummagene). Names were converted to human gene symbols, whatever the organism studied; row order is not kept.

Column: 1041583.f1.docx-0-Gene
Caption: Figure 1S: oxidative stress impaired porcine granulosa cells. (a) ROS levels in porcine GCs treated with 150 μM H2O2 were detected by fluorescence microscopy (upper lane) and flow cytometry analysis (lower lane). (b) The morphological features of porcine GCs after 150 μM H2O2 treatment were observed and recorded by a stereomicroscope. (c) Cell viability was measured in control (PBS) and oxidative stress groups (H2O2) after treatment for 2 h. (d) The apoptosis rate of porcine GCs treated with H2O2 was detected by flow cytometry analysis. Data are represented as mean ± S.E.M. ∗∗P < 0.01 with two-tailed Student's t-test. Figure 2S: functional annotation of DEmiRNAs in porcine GCs under oxidative stress, related to Figure 2. (a) The heat map depicting the Gene Ontology (GO) enrichment analyses of DEmiRNAs in porcine GCs treated with 150 μM H2O2. Clustering analyses were performed at both DEmiRNAs and GO term levels. (b) DEmiRNA/KEGG pathway clustering was analyzed in porcine GCs undergoing oxidative stress. 11 significant enrichment signaling pathways existed in the heat map. Figure 3S: hub gene expression validation, related to Figure 3. The expression levels of 6 hub genes were verified by qRT-PCR. Black columns indicate data from RNA-seq, and red columns indicate qRT-PCR data. Supplementary Table S1: primers used for qRT-PCR in this study. Supplementary Table S2: differentially expressed mRNAs in pGCs treated with H2O2. Supplementary Table S3: differentially expressed miRNAs in pGCs treated with H2O2. Supplementary Table S4: GO enrichment analysis of DEmRNAs after H2O2 treatment. Supplementary Table S5: KEGG pathway analysis of DEmRNAs after H2O2 treatment. Supplementary Table S6: GO enrichment analysis of DEmiRNAs after H2O2 treatment. Supplementary Table S7: KEGG pathway analysis of DEmiRNAs after H2O2 treatment. Supplementary Table S8: hub genes in the protein-protein interaction network. Supplementary Table S9: hub genes and miRNAs in the miRNA-mRNA interaction network  Click here for additional data file
Genes (14): CEBPD, FBXW9, SOD3, SUMO1, H2BC5, GJA1, CCNB1, FOXO1, AGO2, CREBBP, MAF1, EDN1, SERPINB2, SYVN1
